Paper: PMC3607614
Source: Rummagene, which extracts columns of genes from supplementary tables. Genes are given as human symbols even where the study used another organism, and not in the table's order.

Column: pone.0059441.pdf-0-Unnamed_1
Genes (14): ARG1, BHLHE41, CCL17, CCL2, CCL24, CD86, GATA3, IL13, IL17RA, IL33R, IL4, IL5, IL6, NOS2
